Source: Rummagene, which extracts columns of genes from supplementary tables. Genes are given as human symbols even where the study used another organism, and not in the table's order.

Genes (6): COL11A1, HSPG2, NDUFAF6, COL11A2, ABCD1, CHD7
Column: fgene-11-582637.nxml--Wrong_variant_reported

Paper: PMC7667017
